Paper: PMC4590823
Source: Rummagene, which extracts columns of genes from supplementary tables. Genes are given as human symbols even where the study used another organism, and not in the table's order.

Column: JPHAR2013-678132.nxml--Blend
Caption: strength of all solubilizers was 40% w/v (constant) in all aqueous mixed solvent systems (**Table 3**)  Mixed solvent for saturated solubility determination of zaltoprofenA1F1F2F3F4F5F6F7F8F9F10F11F12
Genes (10): ATP5PF F10 F11 F12 F2 F3 F5 F7 F8 F9
